Paper: PMC12619413
Gene lists read by software from the paper's tables and supplementary files (Rummagene). Names were converted to human gene symbols, whatever the organism studied; row order is not kept.

Column: 13045_2025_1751_MOESM1_ESM.docx-3-Co-mutation
Genes (7): ASXL1 DNMT3A FLT3 JAK2 NPM1 NRAS TP53
